Paper: PMC12391449 (part 3 of 4)
Gene lists read by software from the paper's tables and supplementary files (Rummagene). Names were converted to human gene symbols, whatever the organism studied; row order is not kept.

Column: 41467_2025_63498_MOESM5_ESM.xlsx-D1467G_IP_SMI_signif-gene_id
Genes (1645): A2M, AARS1, ABCA1, ABCA2, ABCC2, ABCC6, ABHD12, ABHD15, ABHD17A, ABHD3, ABL2, ABTB1, ACAA1, ACACA, ACAD9, ACADVL, ACAP3, ACD, ACIN1, ACLY, ACP2, ACSL3, ACSL4, ACTB, ACTG1, ACTN1, ACTN4, ACTR3B, ACVR1B, ADAMTS13, ADAMTSL4, ADCY6, ADCY9, ADGRA3, ADGRL1, ADGRL2, ADIPOR2, ADISSP, ADM2, ADNP, ADPGK, ADRM1, AFDN, AFP, AGFG2, AGPAT2, AGPAT3, AGRN, AGT, AHCY, AHDC1, AHNAK, AHSG, AIG1, AKAP1, AKAP13, AKAP8L, AKR1A1, AKT2, ALB, ALCAM, ALDH4A1, ALG12, ALG3, AMBP, AMBRA1, AMD1, AMN, ANAPC2, ANGEL2, ANKLE2, ANKMY1, ANKRD11, ANKRD13D, ANKRD17, ANKRD28, ANKRD52, ANKS1B, ANO6, ANP32B, ANPEP, AP1B1, AP3D1, AP5B1, APEX1, APH1A, APLP2, APOA1, APOA2, APOB, APOC1, APOE, APP, APRT, ARF1, ARFGAP1, ARFGEF1, ARFRP1, ARHGAP26, ARHGAP35, ARHGAP5, ARHGDIA, ARHGEF1, ARHGEF10L, ARHGEF2, ARHGEF40, ARID1A, ARID1B, ARID3A, ARIH1, ARPC5L, ARSA, ARVCF, ASAP1, ASGR2, ASPNAT, ATAD2, ATAD3A, ATAD3B, ATF4, ATG14, ATG4B, ATL3, ATN1, ATP11A, ATP13A1, ATP13A3, ATP1A1, ATP1B1, ATP1B3, ATP2A2, ATP2B1, ATP2B2, ATP2C1, ATP5F1B, ATP5F1E, ATP5MC2, ATP6AP1, ATP6AP2, ATP6V0A1, ATP6V0B, ATP7B, ATP8B2, ATP9A, ATRX, ATXN1, ATXN2, ATXN2L, ATXN7L3, AURKAIP1, AZIN1, B2M, B3GALT6, B4GALT1, B4GALT2, B4GAT1, BAG6, BAIAP2L1, BAMBI, BAZ2A, BCAM, BCAR1, BCL2L1, BCL3, BCL9L, BCS1L, BEND3, BID, BLTP2, BLTP3B, BMF, BMP2, BRAF, BRAT1, BRD1, BRD3, BRD4, BRI3, BRMS1, BRPF1, BRPF3, BRWD1, BSG, BTBD3, BTG1, C11orf24, C19orf25, C1QTNF6, C1RL, C1orf159, C2orf72, C3, C6orf62, CA5A, CACFD1, CALM3, CALR, CAMK2N1, CAMKK2, CAMSAP1, CANT1, CANX, CAPN1, CAPN12, CAPN15, CAPNS1, CARHSP1, CASP2, CASZ1, CBS, CBX3, CBX5, CCDC61, CCDC97, CCN2, CCNC, CCND1, CCNI, CCS, CCT3, CD151, CD164, CD24, CD276, CD63, CD7, CDC25A, CDC34, CDC37, CDC42BPA, CDC42BPB, CDC42EP1, CDC50A, CDIPT, CDK10, CDK2AP2, CDK4, CDS2, CDV3, CEBPA, CECR2, CELF1, CELSR1, CELSR2, CEMIP2, CENPB, CENPF, CENPT, CENPX, CEP104, CEP170B, CEP192, CEP72, CERS2, CFL1, CHAF1A, CHCHD10, CHCHD2, CHD7, CHD8, CHKA, CHLSN, CHMP1A, CHPF, CHPF2, CHST13, CHTF18, CIB1, CIC, CKAP4, CKB, CLCN2, CLCN7, CLDN1, CLIC1, CLIC4, CLIP1, CLK2, CLP1, CLPTM1, CLPTM1L, CLSTN1, CLSTN3, CLTA, CLU, CMPK1, CMTM6, CMTM8, CNIH1, CNOT12, COA1, COCH, COL18A1, COL27A1, COL2A1, COLGALT1, COPA, COPE, CORO1B, COX5A, COX6A1, CPD, CPLX1, CPNE1, CPSF1, CPSF6, CPSF7, CREB3L2, CSF3R, CSK, CSNK1A1, CSNK1D, CSNK1G2, CST3, CSTPP1, CTBP1, CTDSP2, CTDSPL2, CTNNB1, CTNNBIP1, CTSA, CTSB, CTSC, CTSZ, CTTN, CUL2, CXCL16, CXXC5, CYB561A3, CYBA, CYBC1, CYP26B1, CYP4F12, CYP51A1, D2HGDH, DAD1, DAG1, DAPK1, DAZAP1, DBN1, DBNL, DCAF10, DCBLD2, DCUN1D1, DDB1, DDOST, DDRGK1, DDX17, DDX24, DDX39A, DDX54, DENND10, DENND1A, DENND2A, DENND4B, DENND5A, DESI1, DGAT2, DGCR2, DGCR8, DGKQ, DHCR24, DHCR7, DHFR, DHRS7, DHX30, DIAPH1, DIDO1, DIPK1B, DKK1, DLAT, DLG5, DLK1, DMWD, DNAAF5, DNAJC22, DNAJC5, DNAJC9, DNM1, DNM2, DNMT1, DNMT3A, DOCK6, DOHH, DOLPP1, DOT1L, DRG2, DST, DUS1L, DUSP16, DUSP5, DUSP6, DUSP8, DUSP9, DVL1, DVL3, DXO, DYNC1H1, DYNC2I2, E2F1, E2F4, EBPL, ECH1, ECHDC2, EDEM1, EDF1, EEF1A1, EEF1B2, EEF1D, EEF2, EFCAB14, EFNA1, EGFR, EHBP1, EHD4, EHMT1, EIF2D, EIF3A, EIF3B, EIF3G, EIF3L, EIF4G1, EIF4G2, EIF4G3, EIF5A, ELAC2, ELF1, ELFN1, ELL, EMC3, EME2, EML3, ENAH, ENO1, ENTPD4, ENTPD5, ENTR1, ENTREP3, EPG5, EPHA2, EPHB4, EPN1, EPPK1, EPS15, EPS8L2, EPS8L3, ERBB2, ERBB3, ERCC1, ERCC2, ERGIC1, ERO1A, ERP29, ERRFI1, ESYT1, EWSR1, EXOC3L4, EXOC7, EZR, F12, F2, F7, FADD, FADS1, FADS2, FADS3, FAM117A, FAM171A2, FAM193B, FAM219A, FAM222B, FAM50A, FANCA, FANCG, FARP1, FASN, FASTK, FAU, FBLN1, FBRS, FBRSL1, FBXL14, FBXL18, FBXL6, FBXO11, FBXO31, FBXO34, FBXO46, FBXW5, FCGRT, FDFT1, FDPS, FGA, FGF12, FGFR3, FGFR4, FGFRL1, FGL1, FHIP2B, FIGNL2, FIS1, FLNA, FLVCR1, FN1, FNDC3B, FOXK1, FOXK2, FOXM1, FOXP4, FRAT2, FSCN1, FST, FTCD, FTH1, FTL, FUBP3, FUCA2, FUOM, FURIN, FYCO1, FZD5, G2E3, G3BP1, GAA, GAK, GALNS, GALNT2, GANAB, GAPDH, GATA4, GATD1, GBA2, GC, GCLM, GCN1, GDI2, GGCX, GGH, GGT7, GID8, GIGYF1, GLG1, GLRX3, GLS, GLUL, GLYCTK, GMPPA, GMPPB, GNA11, GNA12, GNAI2, GNAQ, GNAS, GNB1, GNS, GOLGA4, GPAA1, GPC3, GPC6, GPR107, GPS1, GPX4, GRAMD1A, GRIA3, GRINA, GRIPAP1, GRK2, GRSF1, GSDMD, GSE1, GSTP1, GTPBP2, GTSE1, GULP1, GUSB, H1-0, H1-10, H1-4, H2AX, H6PD, HCFC1, HDAC2, HDAC5, HDAC6, HDGF, HDLBP, HECTD1, HECTD4, HEG1, HELZ2, HERC2, HERC4, HES4, HES6, HGD, HGFAC, HGS, HINT1, HIPK2, HM13, HMGA2, HMGCR, HMGCS1, HMGN1, HMGN2, HNF4A, HNRNPA0, HNRNPA2B1, HNRNPA3, HNRNPAB, HNRNPDL, HNRNPF, HNRNPH1, HNRNPK, HNRNPL, HNRNPM, HNRNPU, HNRNPUL1, HOXA3, HP1BP3, HPN, HS2ST1, HS3ST3B1, HS6ST1, HS6ST2, HSF1, HSP90B1, HSPA5, HSPG2, HTT, HUS1, HUWE1, HYOU1, ICMT, ID1, ID3, IFFO1, IFRD2, IGF1R, IGF2, IGF2BP1, IGF2BP2, IGF2BP3, IGF2R, ILF3, IMPDH1, INAFM2, INF2, ING5, INHBE, INPP5E, INPPL1, INSIG1, INSR, INTS1, INTS11, INTS6, IPO7, IPO9, IQGAP3, IQSEC1, IRAK1, IRF2BP2, IRF2BPL, IRS1, ISCA1, ITGA5, ITGAV, ITGB1, ITGB5, ITIH2, ITM2B, ITM2C, IVNS1ABP, JAG1, JAGN1, JOSD1, JUN, JUND, KBTBD2, KCNJ8, KCTD17, KDELR1, KDM2A, KDM2B, KDM4B, KDM5C, KDM6A, KHSRP, KIAA0232, KIAA0930, KIAA1671, KIF12, KIF18B, KIF1C, KIF21A, KLC1, KLF13, KLF16, KLF6, KLHDC3, KLHL17, KLHL22, KMT2D, KMT5B, KPNA4, KRT18, KXD1, LAMA5, LAMB1, LAMC1, LAMP1, LAPTM4B, LARGE1, LARP1, LARP4B, LAS1L, LATS2, LDLR, LEMD2, LENG8, LETM1, LGR4, LHFPL2, LIPC, LLGL2, LMAN1, LMBR1, LMF2, LMNA, LMNB1, LMNB2, LMTK2, LOC102724594, LONP1, LOX, LPCAT3, LPIN2, LRCH3, LRP1, LRP10, LRP3, LRP5, LRP8, LRPAP1, LRRC14, LSS, LTB4R2, LTBP1, LTBP3, LTO1, LUC7L, LZTS3, MACF1, MACROD1, MAFK, MAML3, MAN1A1, MAN2A1, MAN2A2, MAN2C1, MAP2K2, MAP2K7, MAP3K11, MAP4, MAPK1, MAPK12, MAPK1IP1L, MAPK8IP3, MAPKBP1, MARCHF7, MARCKS, MARCKSL1, MARVELD1, MASP1, MAT2A, MAVS, MAZ, MBD3, MBNL3, MBOAT7, MCM4, MCM5, MCM7, MCRIP2, MDK, MDN1, MED22, MED29, MEGF8, MEGF9, MEIS2, MEN1, MET, MEX3A, MEX3D, MFAP2, MFHAS1, MFSD12, MGAT1, MGAT4B, MGAT5, MGLL, MIA2, MICAL3, MICALL2, MID1IP1, MIDN, MIER1, MINK1, MKI67, MKNK2, MKRN1, MLEC, MLLT1, MLST8, MLXIPL, MMP15, MMP16, MNT, MOGS, MORC2, MORN1, MOV10, MRFAP1, MROH1, MRPS16, MRPS34, MTA1, MTA2, MTCL2, MTHFD1L, MTMR3, MTPN, MTSS2, MVD, MVK, MXD3, MXD4, MYBBP1A, MYBL2, MYCBP2, MYH9, MYO18A, MYO18B, MYO1C, MYRF, MZT2B, NACC1, NADK, NADK2, NADSYN1, NAP1L1, NAP1L4, NCLN, NCOA2, NCOA5, NCOR2, NDOR1, NDST1, NDUFB7, NDUFB9, NDUFS3, NDUFV1, NECAB3, NECTIN2, NECTIN3, NES, NETO2, NEU1, NF2, NFATC2IP, NFE2L1, NFE2L2, NFKBIZ, NHERF1, NHSL1, NHSL3, NIBAN2, NICOL1, NID1, NINL, NIPSNAP1, NISCH, NKTR, NLE1, NLGN2, NLRP1, NME3, NME4, NOC2L, NOL4L, NONO, NOP14, NOSTRIN, NOTCH1, NOTCH3, NOVA1, NPC1, NPC1L1, NPLOC4, NPR2, NPRL2, NPTN, NR2F1, NR2F2, NR2F6, NR6A1, NRF1, NSD2, NSMF, NT5DC2, NUBP2, NUCB1, NUCKS1, NUDCD3, NUFIP2, NUP210, NUS1, OAF, OBSL1, ODC1, OGA, OGFR, ONECUT1, ONECUT2, OPLAH, ORMDL3, OSBP, OSTM1, OTUB1, OTUD5, P3H1, P4HB, PABPC1, PABPC4, PACS1, PAH, PAIP1, PAK4, PALM2AKAP2, PALS2, PAQR9, PARD3, PATZ1, PC, PCDHB5, PCED1A, PCF11, PCGF2, PCGF3, PCMT1, PCNP, PCNT, PCNX3, PCSK6, PCSK9, PCYT2, PDE3A, PDE3B, PDE8A, PDIA3, PDIA4, PDIA5, PDLIM7, PDXK, PDZD8, PEG10, PERP, PEX16, PFKL, PFN1, PFN2, PGAP6, PGF, PGM3, PGP, PGRMC1, PHB2, PHETA1, PHKA2, PHRF1, PHYKPL, PICALM, PIEZO1, PIF1, PIK3C2B, PIM3, PIN1, PIP5K1C, PITPNM1, PKD1, PKM, PKMYT1, PKNOX1, PKP4, PLA2G7, PLAAT3, PLAGL2, PLBD2, PLCB1, PLCG1, PLD3, PLEC, PLEKHA1, PLEKHJ1, PLEKHM2, PLOD1, PLOD2, PLOD3, PLPP5, PLXNA1, PLXNB1, PLXNB2, PLXND1, PMPCB, PNKP, PNRC1, PODXL2, POFUT1, POFUT2, POLDIP2, POLE, POLG, POLL, POLR2A, POLR2E, POLR2H, POLR3H, POLRMT, POM121, POM121C, POR, PPA1, PPARG, PPAT, PPDPF, PPFIA1, PPIA, PPIB, PPM1A, PPM1G, PPM1L, PPP1R12C, PPP1R15B, PPP1R9B, PPP2CB, PPP3CA, PPP4R1, PPP4R3A, PPP6R1, PPP6R2, PPRC1, PRAG1, PRDM10, PRDX4, PRDX5, PRDX6, PRELID3A, PRKCSH, PRKDC, PRMT1, PROCA1, PROS1, PROSER3, PRPF19, PRPF38B, PRR12, PRRC2A, PRRC2B, PSAP, PSMA7, PTBP1, PTDSS2, PTGES2, PTGES3, PTK2, PTMA, PTMS, PTOV1, PTPN2, PTPN23, PTPRF, PTPRK, PTTG1IP, PUF60, PVR, PWWP2A, PYCR1, PYCR3, PYGB, QPRT, QSOX2, QTRT1, R3HDM4, RAB11B, RAB11FIP3, RAB11FIP5, RAB12, RAB1B, RAB7A, RABL6, RAC1, RACK1, RAD21, RAD51C, RAD9A, RAF1, RAI1, RALBP1, RALGAPA2, RAN, RANBP1, RANBP3, RANGAP1, RAP1B, RAPGEF1, RBBP6, RBBP7, RBCK1, RBM15B, RBM19, RBM26, RBM3, RBM33, RBM39, RBP4, RCE1, RDX, RECQL4, REEP3, REEP4, REEP6, RELN, RER1, RERE, RETREG3, REV3L, REX1BD, REXO1, RGS12, RHBDD2, RHBDD3, RHOT2, RNF10, RNF126, RNF145, RNF215, RNF220, RNF26, RNF38, RNF44, RNPS1, ROBO1, RPAP1, RPL10, RPL10A, RPL12, RPL13, RPL15, RPL18, RPL28, RPL29, RPL32, RPL35, RPL35A, RPL38, RPL5, RPL8, RPLP0, RPLP1, RPLP2, RPN1, RPN2, RPS12, RPS14, RPS16, RPS19, RPS2, RPS21, RPS23, RPS25, RPS6KA3, RPS8, RPS9, RRAS2, RRBP1, RREB1, RTL8C, RTN3, RTN4, RUFY3, RUSF1, RXRA, SACK1H, SAMD11, SAPCD2, SARDH, SBF1, SBNO2, SCAF1, SCAF4, SCAMP2, SCAMP3, SCAMP4, SCAP, SCARA3, SCARB1, SCARB2, SCD, SCMH1, SCRIB, SDAD1, SDC1, SDC2, SDC4, SDF4, SEC13, SEC16A, SEC24A, SEC24C, SEC61A1, SEC61B, SEC63, SEL1L3, SELENOM, SELENOO, SELENOP, SEMA3F, SEMA4C, SEMA4G, SEMA6B, SEPHS1, SEPHS2, SEPTIN9, SERBP1, SERF2, SERINC5, SERPINA1, SERPINF2, SERPING1, SERPINH1, SESTD1, SET, SETD2, SETD5, SETD6, SF1, SF3A2, SF3B2, SFI1, SFPQ, SFXN5, SGTA, SH3BP2, SH3GL1, SH3GLB2, SH3PXD2A, SH3TC1, SHANK2, SHANK3, SHC2, SHISA5, SHMT2, SHROOM1, SIGMAR1, SIL1, SIN3B, SINHCAF, SIPA1L3, SIX4, SIX5, SKI, SLBP, SLC12A7, SLC17A9, SLC19A1, SLC1A5, SLC20A2, SLC22A23, SLC22A31, SLC23A2, SLC25A1, SLC25A39, SLC25A5, SLC26A1, SLC26A6, SLC29A2, SLC29A4, SLC2A4RG, SLC2A6, SLC2A8, SLC30A10, SLC35A2, SLC35D2, SLC35E2B, SLC35F5, SLC35H1, SLC38A1, SLC38A10, SLC38A2, SLC38A3, SLC39A10, SLC39A14, SLC39A7, SLC3A2, SLC43A1, SLC44A1, SLC44A2, SLC45A4, SLC46A1, SLC47A1, SLC4A2, SLC4A7, SLC66A2, SLC6A11, SLC6A6, SLC75A1, SLC7A1, SLC7A2, SLC7A5, SLC9D1, SLX9, SMAD6, SMAD7, SMARCB1, SMARCC1, SMARCD3, SMC1A, SMC4, SMCHD1, SMG5, SMIM13, SMO, SMPD4, SND1, SNORC, SNRNP70, SNRPA, SNRPD2, SNX13, SNX8, SOBP, SON, SORBS3, SORCS2, SOS2, SOX12, SOX13, SOX4, SOX5, SOX9, SP8, SPAG9, SPATA20, SPATS2L, SPC24, SPG7, SPHK1, SPON2, SPPL2B, SPPL3, SPRY4, SPTAN1, SPTBN1, SPTBN2, SQLE, SQSTM1, SREBF1, SREBF2, SRPK1, SRPRA, SRRM2, SRRT, SRSF11, SRSF2, SRSF4, SRSF5, SRSF6, SRSF9, SSH3, SSR2, SSR4, SSU72, ST3GAL2, ST6GAL1, ST7L, STAP2, STARD7, STAT6, STAU1, STK11, STK24, STK25, STK32C, STK35, STRN3, STT3A, STT3B, SUGP1, SUGP2, SUMF2, SUN2, SUPT5H, SURF4, SYMPK, SYNJ2, TACC1, TACC3, TAF1C, TAF4, TAFAZZIN, TANGO2, TAOK1, TAOK2, TAPBP, TASOR2, TBC1D10B, TBC1D16, TBCD, TBL1XR1, TCF20, TCF25, TCF3, TCF7L2, TCIRG1, TCP1, TECR, TF, TFDP1, TGFB1, TGFBI, TGFBR2, TGIF2, THBS1, THBS4, THOP1, THRB, TIAL1, TIMM17B, TIMM44, TLE1, TLE5, TLK1, TLNRD1, TMBIM1, TMBIM6, TMC6, TMED2, TMED3, TMED5, TMED9, TMEM109, TMEM115, TMEM123, TMEM127, TMEM129, TMEM132A, TMEM134, TMEM161A, TMEM184A, TMEM184B, TMEM214, TMEM248, TMEM250, TMEM259, TMEM63A, TMEM86B, TMEM9, TMPO, TMUB1, TNFRSF12A, TNFRSF1A, TNFRSF21, TNIP2, TNK2, TNPO2, TNRC18, TNRC6A, TNS3, TOMM40, TONSL, TOP2B, TOP3B, TOR1A, TOR4A, TPCN1, TPCN2, TPD52L2, TPM2, TPRA1, TPST1, TPT1, TRA2A, TRABD, TRAF4, TRAF7, TRAM1, TRAP1, TRAPPC14, TRIB3, TRIM11, TRIM28, TRIM4, TRIM71, TRIM8, TRIO, TROAP, TRPC4AP, TSC2, TSC22D2, TSG101, TSPAN13, TSPAN14, TSPAN4, TSR3, TST, TTC21B, TTC3, TTR, TTYH3, TUBA1C, TUBB, TUBB4B, TUBGCP2, TUBGCP6, TUFM, TUG1, TULP4, TXNL4A, TYK2, U2AF2, UBA1, UBA52, UBAC2, UBB, UBE2D3, UBE2I, UBE2O, UBE2R2, UBE3C, UBP1, UBR4, UCHL1, UCKL1, UCP2, UGGT1, UHRF1, ULK1, UNC93B1, UNKL, UPF1, USP22, USP3, USP36, UTRN, UVSSA, UXS1, VAV2, VEGFA, VHL, VKORC1L1, VPS13A, VPS37A, VPS37C, VPS54, VTN, VWA1, VWCE, WAC, WASL, WBP1L, WDFY3, WDR26, WDR4, WDR5, WDR59, WDR6, WDR82, WFS1, WNK1, WNK2, WSB1, WWP1, XBP1, XPO1, XPO6, XRCC3, XXYLT1, YAF2, YIF1A, YIF1B, YIPF2, YIPF3, YTHDC1, YWHAB, YWHAE, YWHAG, YWHAZ, YY1, ZBED4, ZBTB45, ZBTB5, ZBTB7A, ZC3H3, ZC3H4, ZCCHC14, ZDHHC20, ZDHHC24, ZDHHC5, ZDHHC8, ZDHHC9, ZFAND5, ZFHX3, ZFP36L2, ZFTA, ZFTRAF1, ZFX, ZHX2, ZKSCAN1, ZMIZ1, ZMIZ2, ZMYND8, ZNF202, ZNF282, ZNF3, ZNF316, ZNF320, ZNF335, ZNF444, ZNF516, ZNF579, ZNF598, ZNF627, ZNF644, ZNF668, ZNF680, ZNF703, ZNF787, ZNF789, ZNF865, ZNF91, ZNRF3, ZXDC, ZYX

Column: 41467_2025_63498_MOESM5_ESM.xlsx-D1467G_IP_SMI_signif_LFC2-gene_name
Genes (1539): AARS1, ABCA1, ABCA2, ABCC2, ABCC6, ABHD12, ABHD15, ABHD17A, ABHD3, ABL2, ABTB1, ACACA, ACAD9, ACADVL, ACAP3, ACD, ACIN1, ACLY, ACP2, ACSL3, ACSL4, ACTB, ACTG1, ACTN1, ACTN4, ACTR3B, ACVR1B, ADAMTS13, ADAMTSL4, ADCY6, ADCY9, ADGRA3, ADGRL1, ADGRL2, ADIPOR2, ADISSP, ADM2, ADNP, ADPGK, ADRM1, AFDN, AGFG2, AGPAT2, AGPAT3, AGRN, AGT, AHCY, AHDC1, AIG1, AKAP1, AKAP13, AKAP8L, AKR1A1, AKT2, ALCAM, ALDH4A1, ALG12, ALG3, AMBRA1, AMD1, AMN, ANAPC2, ANGEL2, ANKLE2, ANKMY1, ANKRD11, ANKRD13D, ANKRD17, ANKRD28, ANKRD52, ANO6, ANP32B, ANPEP, AP1B1, AP3D1, AP5B1, APEX1, APH1A, APLP2, APP, APRT, ARF1, ARFGAP1, ARFGEF1, ARFRP1, ARHGAP26, ARHGAP35, ARHGAP5, ARHGDIA, ARHGEF1, ARHGEF10L, ARHGEF2, ARHGEF40, ARID1A, ARID1B, ARID3A, ARIH1, ARPC5L, ARSA, ARVCF, ASAP1, ASPNAT, ATAD2, ATAD3A, ATAD3B, ATG14, ATG4B, ATL3, ATN1, ATP11A, ATP13A1, ATP13A3, ATP1A1, ATP1B1, ATP1B3, ATP2A2, ATP2B1, ATP2B2, ATP2C1, ATP5F1B, ATP5F1E, ATP5MC2, ATP6AP1, ATP6AP2, ATP6V0A1, ATP6V0B, ATP7B, ATP8B2, ATP9A, ATRX, ATXN1, ATXN2, ATXN2L, ATXN7L3, AURKAIP1, AZIN1, B2M, B3GALT6, B4GALT1, B4GALT2, BAG6, BAIAP2L1, BAZ2A, BCAM, BCAR1, BCL2L1, BCL3, BCL9L, BCS1L, BEND3, BID, BLTP2, BLTP3B, BMF, BMP2, BRAF, BRAT1, BRD1, BRD3, BRD4, BRI3, BRMS1, BRPF1, BRPF3, BRWD1, BSG, BTBD3, BTG1, C11orf24, C19orf25, C1QTNF6, C1RL, C1orf159, C2orf72, C3, C6orf62, CA5A, CACFD1, CALM3, CAMK2N1, CAMKK2, CAMSAP1, CANT1, CANX, CAPN1, CAPN12, CAPN15, CAPNS1, CARHSP1, CASP2, CASZ1, CBX3, CBX5, CCDC61, CCDC97, CCN2, CCNC, CCND1, CCS, CCT3, CD151, CD164, CD24, CD276, CD7, CDC25A, CDC34, CDC37, CDC42BPA, CDC42BPB, CDC42EP1, CDC50A, CDIPT, CDK10, CDK4, CDS2, CDV3, CEBPA, CECR2, CELF1, CELSR1, CELSR2, CEMIP2, CENPB, CENPF, CENPT, CENPX, CEP104, CEP170B, CEP192, CEP72, CERS2, CFL1, CHAF1A, CHCHD10, CHD7, CHD8, CHKA, CHLSN, CHMP1A, CHPF, CHPF2, CHST13, CHTF18, CIB1, CIC, CKB, CLCN2, CLCN7, CLDN1, CLIC1, CLIC4, CLIP1, CLK2, CLP1, CLPTM1, CLPTM1L, CLSTN1, CLSTN3, CLTA, CMPK1, CMTM8, CNIH1, CNOT12, COA1, COCH, COL18A1, COL27A1, COL2A1, COLGALT1, COPA, COPE, CORO1B, COX5A, CPLX1, CPNE1, CPSF1, CPSF6, CPSF7, CREB3L2, CSF3R, CSK, CSNK1A1, CSNK1D, CSNK1G2, CSTPP1, CTBP1, CTDSP2, CTDSPL2, CTNNB1, CTNNBIP1, CTSA, CTSC, CTSZ, CTTN, CUL2, CXCL16, CXXC5, CYB561A3, CYBA, CYBC1, CYP26B1, CYP4F12, CYP51A1, D2HGDH, DAD1, DAG1, DAPK1, DAZAP1, DBN1, DBNL, DCAF10, DCBLD2, DCUN1D1, DDOST, DDRGK1, DDX17, DDX24, DDX39A, DDX54, DENND10, DENND1A, DENND2A, DENND4B, DENND5A, DESI1, DGAT2, DGCR2, DGCR8, DGKQ, DHCR24, DHFR, DHRS7, DHX30, DIAPH1, DIDO1, DIPK1B, DKK1, DLAT, DLG5, DMWD, DNAAF5, DNAJC22, DNAJC5, DNAJC9, DNM1, DNM2, DNMT1, DNMT3A, DOCK6, DOHH, DOLPP1, DOT1L, DRG2, DST, DUS1L, DUSP16, DUSP5, DUSP6, DUSP8, DUSP9, DVL1, DVL3, DXO, DYNC1H1, DYNC2I2, E2F1, E2F4, EBPL, ECH1, ECHDC2, EDEM1, EDF1, EEF1B2, EEF1D, EFCAB14, EFNA1, EGFR, EHBP1, EHD4, EHMT1, EIF2D, EIF3A, EIF3B, EIF3G, EIF3L, EIF4G1, EIF4G2, EIF4G3, ELAC2, ELF1, ELFN1, ELL, EMC3, EME2, EML3, ENO1, ENTPD4, ENTPD5, ENTR1, ENTREP3, EPG5, EPHB4, EPN1, EPPK1, EPS15, EPS8L2, EPS8L3, ERBB2, ERBB3, ERCC1, ERCC2, ERGIC1, ERO1A, ERRFI1, ESYT1, EWSR1, EXOC3L4, EXOC7, EZR, F12, F2, F7, FADD, FADS1, FADS3, FAM117A, FAM171A2, FAM193B, FAM219A, FAM222B, FAM50A, FANCA, FANCG, FARP1, FASN, FASTK, FAU, FBLN1, FBRS, FBRSL1, FBXL14, FBXL18, FBXL6, FBXO11, FBXO31, FBXO34, FBXO46, FBXW5, FCGRT, FDFT1, FDPS, FGA, FGF12, FGFR3, FGFR4, FGFRL1, FGL1, FHIP2B, FIGNL2, FIS1, FLNA, FNDC3B, FOXK1, FOXK2, FOXM1, FOXP4, FRAT2, FSCN1, FST, FTCD, FUBP3, FUOM, FURIN, FYCO1, FZD5, G2E3, G3BP1, GAA, GAK, GALNS, GANAB, GAPDH, GATA4, GATD1, GBA2, GCLM, GCN1, GDI2, GGCX, GGT7, GID8, GIGYF1, GLRX3, GLS, GLUL, GLYCTK, GMPPA, GMPPB, GNA11, GNA12, GNAI2, GNAQ, GNAS, GNB1, GNS, GOLGA4, GPAA1, GPC3, GPC6, GPR107, GPS1, GPX4, GRAMD1A, GRIA3, GRINA, GRK2, GRSF1, GSDMD, GSE1, GTPBP2, GTSE1, GULP1, GUSB, H1-0, H1-10, H1-4, H2AX, H6PD, HCFC1, HDAC2, HDAC5, HDAC6, HDGF, HDLBP, HECTD1, HECTD4, HEG1, HELZ2, HERC2, HERC4, HES4, HES6, HGFAC, HGS, HINT1, HIPK2, HM13, HMGA2, HMGCS1, HMGN1, HMGN2, HNF4A, HNRNPA0, HNRNPA3, HNRNPAB, HNRNPDL, HNRNPF, HNRNPK, HNRNPM, HNRNPU, HNRNPUL1, HOXA3, HP1BP3, HPN, HS2ST1, HS3ST3B1, HS6ST1, HS6ST2, HSF1, HSP90B1, HSPA5, HSPG2, HTT, HUS1, HUWE1, HYOU1, ICMT, ID1, IFFO1, IFRD2, IGF1R, IGF2, IGF2BP1, IGF2BP2, IGF2BP3, IGF2R, ILF3, IMPDH1, INAFM2, INF2, ING5, INHBE, INPP5E, INPPL1, INSIG1, INSR, INTS1, INTS11, INTS6, IPO7, IPO9, IQGAP3, IQSEC1, IRAK1, IRF2BP2, IRF2BPL, IRS1, ISCA1, ITGA5, ITGAV, ITGB1, ITGB5, ITIH2, ITM2C, IVNS1ABP, JAG1, JAGN1, JOSD1, JUN, JUND, KBTBD2, KCNJ8, KCTD17, KDELR1, KDM2A, KDM2B, KDM4B, KDM5C, KDM6A, KHSRP, KIAA0232, KIAA0930, KIAA1671, KIF12, KIF18B, KIF1C, KIF21A, KLC1, KLF13, KLF16, KLF6, KLHDC3, KLHL17, KLHL22, KMT2D, KMT5B, KPNA4, KRT18, KXD1, LAMA5, LAMB1, LAMC1, LAMP1, LARGE1, LARP1, LARP4B, LAS1L, LATS2, LDLR, LEMD2, LENG8, LETM1, LGR4, LHFPL2, LIPC, LLGL2, LMAN1, LMBR1, LMF2, LMNA, LMNB1, LMNB2, LMTK2, LOC102724594, LONP1, LOX, LPCAT3, LPIN2, LRCH3, LRP1, LRP10, LRP3, LRP5, LRP8, LRPAP1, LRRC14, LSS, LTB4R2, LTBP1, LTBP3, LTO1, LZTS3, MACF1, MACROD1, MAFK, MAML3, MAN2A1, MAN2A2, MAN2C1, MAP2K2, MAP2K7, MAP3K11, MAP4, MAPK1, MAPK12, MAPK1IP1L, MAPK8IP3, MAPKBP1, MARCHF7, MARCKS, MARCKSL1, MARVELD1, MASP1, MAT2A, MAZ, MBD3, MBNL3, MBOAT7, MCM4, MCM5, MCM7, MCRIP2, MDN1, MED22, MED29, MEGF8, MEGF9, MEIS2, MEN1, MET, MEX3A, MEX3D, MFAP2, MFHAS1, MFSD12, MGAT1, MGAT4B, MGAT5, MGLL, MIA2, MICAL3, MICALL2, MID1IP1, MIDN, MIER1, MINK1, MKI67, MKNK2, MKRN1, MLLT1, MLST8, MLXIPL, MMP15, MMP16, MNT, MOGS, MORC2, MORN1, MOV10, MRFAP1, MROH1, MRPS16, MRPS34, MT-CO1, MT-CO2, MT-CO3, MT-CYB, MT-ND4, MT-ND4L, MT-ND5, MTA1, MTA2, MTCL2, MTHFD1L, MTMR3, MTSS2, MVD, MVK, MXD3, MXD4, MYBBP1A, MYBL2, MYCBP2, MYH9, MYO18A, MYO18B, MYO1C, MYRF, MZT2B, NACC1, NADK, NADK2, NADSYN1, NAP1L4, NCLN, NCOA2, NCOA5, NCOR2, NDOR1, NDST1, NDUFB7, NDUFB9, NDUFS3, NDUFV1, NECAB3, NECTIN2, NECTIN3, NES, NETO2, NEU1, NF2, NFATC2IP, NFE2L1, NFE2L2, NFKBIZ, NHERF1, NHSL1, NHSL3, NIBAN2, NICOL1, NID1, NINL, NIPSNAP1, NISCH, NKTR, NLE1, NLGN2, NLRP1, NME3, NME4, NOC2L, NOL4L, NONO, NOP14, NOSTRIN, NOTCH1, NOTCH3, NOVA1, NPC1, NPC1L1, NPLOC4, NPR2, NPRL2, NPTN, NR2F1, NR2F2, NR2F6, NR6A1, NRF1, NSD2, NSMF, NT5DC2, NUBP2, NUCB1, NUCKS1, NUDCD3, NUFIP2, NUP210, NUS1, OAF, OBSL1, ODC1, OGA, OGFR, ONECUT1, ONECUT2, OPLAH, ORMDL3, OSTM1, OTUB1, OTUD5, P3H1, PABPC1, PABPC4, PACS1, PAH, PAIP1, PAK4, PALM2AKAP2, PALS2, PAQR9, PARD3, PATZ1, PAXX, PC, PCDHB5, PCED1A, PCF11, PCGF2, PCGF3, PCMT1, PCNP, PCNT, PCNX3, PCSK6, PCSK9, PCYT2, PDE3A, PDE3B, PDE8A, PDIA3, PDIA4, PDIA5, PDLIM7, PDXK, PDZD8, PEG10, PERP, PEX16, PFKL, PFN1, PFN2, PGAP6, PGF, PGM3, PGP, PHB2, PHETA1, PHKA2, PHRF1, PHYKPL, PICALM, PIEZO1, PIF1, PIK3C2B, PIM3, PIN1, PIP5K1C, PITPNM1, PKD1, PKM, PKMYT1, PKNOX1, PKP4, PLA2G7, PLAAT3, PLAGL2, PLBD2, PLCB1, PLCG1, PLD3, PLEC, PLEKHA1, PLEKHJ1, PLEKHM2, PLOD1, PLOD2, PLOD3, PLPP5, PLXNA1, PLXNB1, PLXNB2, PLXND1, PMPCB, PNKP, PNRC1, PODXL2, POFUT1, POFUT2, POLDIP2, POLE, POLG, POLL, POLR2A, POLR2E, POLR2H, POLR3H, POLRMT, POM121, POM121C, POR, PPA1, PPARG, PPAT, PPDPF, PPFIA1, PPIA, PPM1A, PPM1G, PPM1L, PPP1R12C, PPP1R15B, PPP1R9B, PPP2CB, PPP3CA, PPP4R1, PPP4R3A, PPP6R1, PPP6R2, PPRC1, PRAG1, PRDM10, PRDX5, PRDX6, PRELID3A, PRKCSH, PRKDC, PRMT1, PROCA1, PROS1, PROSER3, PRPF19, PRPF38B, PRR12, PRRC2A, PRRC2B, PSAP, PTBP1, PTDSS2, PTK2, PTMA, PTMS, PTOV1, PTPN2, PTPN23, PTPRF, PTPRK, PTTG1IP, PUF60, PVR, PWWP2A, PYCR1, PYCR3, PYGB, QPRT, QSOX2, QTRT1, R3HDM4, RAB11B, RAB11FIP3, RAB11FIP5, RAB12, RAB1B, RAB7A, RABL6, RAC1, RACK1, RAD21, RAD51C, RAD9A, RAF1, RAI1, RALBP1, RALGAPA2, RAN, RANBP1, RANBP3, RANGAP1, RAP1B, RAPGEF1, RBBP6, RBBP7, RBCK1, RBM15B, RBM19, RBM26, RBM33, RBM39, RBP4, RCE1, RDX, RECQL4, REEP3, REEP4, REEP6, RER1, RERE, RETREG3, REV3L, REX1BD, REXO1, RGS12, RHBDD2, RHBDD3, RHOT2, RNF10, RNF126, RNF145, RNF215, RNF220, RNF26, RNF38, RNF44, RNPS1, ROBO1, RPAP1, RPL10, RPL12, RPL13, RPL18, RPL28, RPL29, RPL35, RPL35A, RPL5, RPL8, RPLP2, RPN1, RPN2, RPS12, RPS14, RPS16, RPS19, RPS21, RPS23, RPS6KA3, RPS8, RPS9, RRAS2, RRBP1, RREB1, RTL8C, RTN3, RTN4, RUFY3, RUSF1, RXRA, SACK1H, SAMD11, SAPCD2, SARDH, SBF1, SBNO2, SCAF1, SCAF4, SCAMP2, SCAMP3, SCAMP4, SCAP, SCARA3, SCARB1, SCARB2, SCMH1, SCRIB, SDAD1, SDC1, SDC4, SDF4, SEC13, SEC16A, SEC24A, SEC24C, SEC61A1, SEC61B, SEC63, SEL1L3, SELENOM, SELENOO, SEMA3F, SEMA4C, SEMA4G, SEMA6B, SEPHS1, SEPTIN9, SERBP1, SERF2, SERINC5, SERPINF2, SERPING1, SERPINH1, SESTD1, SET, SETD2, SETD5, SETD6, SF1, SF3A2, SF3B2, SFI1, SFXN5, SGTA, SH3BP2, SH3GL1, SH3GLB2, SH3PXD2A, SH3TC1, SHANK2, SHANK3, SHC2, SHISA5, SHMT2, SHROOM1, SIGMAR1, SIL1, SIN3B, SINHCAF, SIPA1L3, SIX4, SIX5, SKI, SLBP, SLC12A7, SLC17A9, SLC19A1, SLC1A5, SLC20A2, SLC22A23, SLC22A31, SLC23A2, SLC25A1, SLC25A39, SLC25A5, SLC26A1, SLC26A6, SLC29A2, SLC29A4, SLC2A4RG, SLC2A6, SLC2A8, SLC30A10, SLC35A2, SLC35E2B, SLC35F5, SLC35H1, SLC38A10, SLC38A2, SLC38A3, SLC39A10, SLC39A7, SLC3A2, SLC43A1, SLC44A1, SLC44A2, SLC45A4, SLC46A1, SLC47A1, SLC4A2, SLC4A7, SLC66A2, SLC6A11, SLC6A6, SLC75A1, SLC7A1, SLC7A5, SLC9D1, SLX9, SMAD6, SMAD7, SMARCB1, SMARCC1, SMARCD3, SMC1A, SMC4, SMCHD1, SMG5, SMIM13, SMO, SMPD4, SND1, SNORC, SNRNP70, SNRPA, SNRPD2, SNX13, SNX8, SOBP, SON, SORBS3, SORCS2, SOS2, SOX12, SOX13, SOX4, SOX5, SOX9, SP8, SPAG9, SPATA20, SPATS2L, SPC24, SPG7, SPHK1, SPON2, SPPL2B, SPPL3, SPRY4, SPTAN1, SPTBN1, SPTBN2, SQLE, SQSTM1, SREBF1, SREBF2, SRPK1, SRRM2, SRRT, SRSF11, SRSF4, SRSF5, SRSF6, SSH3, SSR2, SSR4, SSU72, ST3GAL2, ST7L, STAP2, STARD7, STAT6, STAU1, STK11, STK24, STK32C, STK35, STRN3, STT3A, SUGP1, SUGP2, SUMF2, SUN2, SUPT5H, SURF4, SYNJ2, TACC1, TACC3, TAF1C, TAF4, TAFAZZIN, TANGO2, TAOK1, TAOK2, TAPBP, TASOR2, TBC1D10B, TBC1D16, TBCD, TBL1XR1, TCF20, TCF25, TCF3, TCF7L2, TCIRG1, TCP1, TECR, TFDP1, TGFB1, TGFBI, TGFBR2, TGIF2, THBS4, THOP1, THRB, TIAL1, TIMM17B, TIMM44, TLE1, TLK1, TLNRD1, TMBIM1, TMBIM6, TMC6, TMED3, TMED5, TMED9, TMEM109, TMEM115, TMEM123, TMEM127, TMEM129, TMEM132A, TMEM134, TMEM161A, TMEM184A, TMEM184B, TMEM214, TMEM248, TMEM250, TMEM259, TMEM63A, TMEM86B, TMEM9, TMPO, TMUB1, TNFRSF12A, TNFRSF1A, TNFRSF21, TNIP2, TNK2, TNPO2, TNRC18, TNRC6A, TNS3, TOMM40, TONSL, TOP2B, TOP3B, TOR1A, TOR4A, TPCN1, TPCN2, TPD52L2, TPM2, TPRA1, TPT1, TRA2A, TRABD, TRAF4, TRAF7, TRAM1, TRAP1, TRAPPC14, TRIB3, TRIM11, TRIM28, TRIM4, TRIM71, TRIM8, TRIO, TROAP, TRPC4AP, TSC2, TSC22D2, TSG101, TSPAN13, TSPAN14, TSPAN4, TSR3, TST, TTC21B, TTC3, TTR, TTYH3, TUBB, TUBGCP2, TUBGCP6, TUFM, TUG1, TULP4, TXNL4A, TYK2, U2AF2, UBA1, UBA52, UBAC2, UBB, UBE2D3, UBE2I, UBE2O, UBE2R2, UBE3C, UBP1, UBR4, UCHL1, UCKL1, UCP2, UGGT1, UHRF1, ULK1, UNC93B1, UNKL, UPF1, USP22, USP3, USP36, UTRN, UVSSA, UXS1, VAV2, VEGFA, VHL, VKORC1L1, VPS13A, VPS37A, VPS37C, VPS54, VWA1, VWCE, WAC, WASL, WBP1L, WDFY3, WDR26, WDR4, WDR5, WDR59, WDR6, WDR82, WFS1, WNK1, WNK2, WWP1, XPO1, XPO6, XRCC3, XXYLT1, YAF2, YIF1A, YIF1B, YIPF2, YIPF3, YTHDC1, YWHAB, YWHAE, YWHAG, YWHAZ, YY1, ZBED4, ZBTB45, ZBTB5, ZBTB7A, ZC3H3, ZC3H4, ZCCHC14, ZDHHC20, ZDHHC8, ZDHHC9, ZFAND5, ZFHX3, ZFP36L2, ZFTA, ZFTRAF1, ZFX, ZHX2, ZKSCAN1, ZMIZ1, ZMIZ2, ZMYND8, ZNF202, ZNF282, ZNF3, ZNF316, ZNF320, ZNF444, ZNF516, ZNF579, ZNF598, ZNF627, ZNF644, ZNF668, ZNF680, ZNF703, ZNF787, ZNF789, ZNF865, ZNF91, ZNRF3, ZXDC, ZYX
